Paper: PMC7585239
Gene lists read by software from the paper's tables and supplementary files (Rummagene). Names were converted to human gene symbols, whatever the organism studied; row order is not kept.

Column: LIO2-5-868.nxml--Gene
Caption: germline and somatic mutations determined in the tumor tissue samples are presented in Table **3**  Germline and somatic mutations determined in the tumor tissue samplesPIK3CATP53KDRHNF1AFBXW7CDKN2AKITPTENAPCHRAS
Genes (6): EGFR KIT PIK3CA NRAS BRAF KRAS

Column: LIO2-5-868.nxml--Gene_name
Genes (10): HRAS HNF1A KIT PIK3CA KDR CDKN2A APC TP53 PTEN FBXW7
